Gene lists read by software from the paper's tables and supplementary files (Rummagene). Names were converted to human gene symbols, whatever the organism studied; row order is not kept.

Genes (23): ATP8B1, BCAS4, EBF2, HNRNPH1, HTR2A, LRRC4C, METTL15, MSL1, MSRA, MYO1B, ODF2, PIK3R4, PPP1R2, PRDM16, QSOX1, RNF126, RPP21, RRP9, SCHIP1, SLC60A2, SNTG2, TBC1D32, WDR43
Column: ehp8928.nxml--pc

Genes (6): CUX1, CYP8B1, EXOC5, MS4A4A, PAX6, TTC7B
Column: ehp8928.nxml--Gene_name_symbol_full_name

Paper: PMC8437246
